Paper: PMC8501630 (part 6 of 9)
Source: Rummagene, which extracts columns of genes from supplementary tables. Genes are given as human symbols even where the study used another organism, and not in the table's order.

Column: 12885_2021_8811_MOESM2_ESM.xlsx-recurrent-aberrations-ascat-fre-Unnamed_336
Caption: DNA copy number profiles with numerous recurrent alterations observed in almost all chromosomes (Fig. **2**)  Additional file 2. Recurrent aberrant regions and associated genes
Genes (12): ADGRD2 GON4L KCNN2 KLHL13 MRPL54 MTNR1A NISCH PRPS1L1 PRSS35 SLC26A7 SOHLH2 TRPV1

Column: 12885_2021_8811_MOESM2_ESM.xlsx-recurrent-aberrations-ascat-fre-Unnamed_337
Caption: DNA copy number profiles with numerous recurrent alterations observed in almost all chromosomes (Fig. **2**)  Additional file 2. Recurrent aberrant regions and associated genes
Genes (12): GORAB GPR21 KCTD16 KLHL15 MTTP MUC16 NKIRAS1 PRR15 PSMB1 SLC30A8 SOX1 TRPV2

Column: 12885_2021_8811_MOESM2_ESM.xlsx-recurrent-aberrations-ascat-fre-Unnamed_338
Caption: DNA copy number profiles with numerous recurrent alterations observed in almost all chromosomes (Fig. **2**)  Additional file 2. Recurrent aberrant regions and associated genes
Genes (11): GPA33 GPSM1 KDM3B KLHL34 MUC7 NKTR PSMA2 PTPRK SLC39A4 SOX21 TRPV3

Column: 12885_2021_8811_MOESM2_ESM.xlsx-recurrent-aberrations-ascat-fre-Unnamed_339
Caption: DNA copy number profiles with numerous recurrent alterations observed in almost all chromosomes (Fig. **2**)  Additional file 2. Recurrent aberrant regions and associated genes
Genes (11): DELE1 GPATCH2 GRHPR KLHL4 MYO1F MYOZ2 NME6 PSMG3 QKI SLC45A4 TSR1

Column: 12885_2021_8811_MOESM2_ESM.xlsx-recurrent-aberrations-ascat-fre-Unnamed_340
Caption: DNA copy number profiles with numerous recurrent alterations observed in almost all chromosomes (Fig. **2**)  Additional file 2. Recurrent aberrant regions and associated genes
Genes (11): GPATCH4 GRIN1 KIAA0825 L1CAM MYO9B NAA11 PSPH QRSL1 SLC7A13 SPACA7 TTC19

Column: 12885_2021_8811_MOESM2_ESM.xlsx-recurrent-aberrations-ascat-fre-Unnamed_341
Caption: DNA copy number profiles with numerous recurrent alterations observed in almost all chromosomes (Fig. **2**)  Additional file 2. Recurrent aberrant regions and associated genes
Genes (12): GPR137B GRIN3A KIAA1191 LAGE3 NAA15 NACC1 NPRL2 PTPN12 RAB32 SLCO5A1 SPATA13 TRARG1

Column: 12885_2021_8811_MOESM2_ESM.xlsx-recurrent-aberrations-ascat-fre-Unnamed_342
Caption: DNA copy number profiles with numerous recurrent alterations observed in almost all chromosomes (Fig. **2**)  Additional file 2. Recurrent aberrant regions and associated genes
Genes (12): CBY2 GPR161 GSN KIF20A LAMP2 NAAA NANOS3 NR1D2 PURB RAET1E SLURP1 TXNDC17

Column: 12885_2021_8811_MOESM2_ESM.xlsx-recurrent-aberrations-ascat-fre-Unnamed_343
Caption: DNA copy number profiles with numerous recurrent alterations observed in almost all chromosomes (Fig. **2**)  Additional file 2. Recurrent aberrant regions and associated genes
Genes (10): GPR25 GTF3C4 KIF2A LANCL3 NAF1 NCAN NR2C2 RABGEF1 SPART UBB

Column: 12885_2021_8811_MOESM2_ESM.xlsx-recurrent-aberrations-ascat-fre-Unnamed_344
Caption: DNA copy number profiles with numerous recurrent alterations observed in almost all chromosomes (Fig. **2**)  Additional file 2. Recurrent aberrant regions and associated genes
Genes (11): GPR37L1 GTF3C5 KIF3A LAS1L NAP1L5 NCLN RAC1 RARS2 SNTB1 SPRY2 UBE2G1

Column: 12885_2021_8811_MOESM2_ESM.xlsx-recurrent-aberrations-ascat-fre-Unnamed_345
Caption: DNA copy number profiles with numerous recurrent alterations observed in almost all chromosomes (Fig. **2**)  Additional file 2. Recurrent aberrant regions and associated genes
Genes (10): GPR52 HABP4 KLHL3 LDOC1 NT5DC2 RADIL REPS1 SNX16 SPRYD7 ULK2

Column: 12885_2021_8811_MOESM2_ESM.xlsx-recurrent-aberrations-ascat-fre-Unnamed_346
Caption: DNA copy number profiles with numerous recurrent alterations observed in almost all chromosomes (Fig. **2**)  Additional file 2. Recurrent aberrant regions and associated genes
Genes (11): GPHRB HAUS6 LARP1 LHFPL1 NDUFA11 NUP210 RALA REV3L SNX31 STARD13 USP22

Column: 12885_2021_8811_MOESM2_ESM.xlsx-recurrent-aberrations-ascat-fre-Unnamed_347
Caption: DNA copy number profiles with numerous recurrent alterations observed in almost all chromosomes (Fig. **2**)  Additional file 2. Recurrent aberrant regions and associated genes
Genes (10): GREM2 HDHD3 LARS1 NDUFA13 OGG1 RAMP3 RFPL4B SPAG1 STK24 USP43

Column: 12885_2021_8811_MOESM2_ESM.xlsx-recurrent-aberrations-ascat-fre-Unnamed_348
Caption: DNA copy number profiles with numerous recurrent alterations observed in almost all chromosomes (Fig. **2**)  Additional file 2. Recurrent aberrant regions and associated genes
Genes (11): GUK1 HEMGN LCP2 NDNF NDUFA7 OSBPL10 RAPGEF5 RFX6 SPATC1 STOML3 USP6

Column: 12885_2021_8811_MOESM2_ESM.xlsx-recurrent-aberrations-ascat-fre-Unnamed_349
Caption: DNA copy number profiles with numerous recurrent alterations observed in almost all chromosomes (Fig. **2**)  Additional file 2. Recurrent aberrant regions and associated genes
Genes (11): H3-3A LEAP2 NDST3 NDUFB7 OXNAD1 RBAK RGS17 SLC71A2 SQLE SUCLA2 VAMP2

Column: 12885_2021_8811_MOESM2_ESM.xlsx-recurrent-aberrations-ascat-fre-Unnamed_350
Caption: DNA copy number profiles with numerous recurrent alterations observed in almost all chromosomes (Fig. **2**)  Additional file 2. Recurrent aberrant regions and associated genes
Genes (11): HAPLN2 HINT2 LECT2 NDST4 NDUFS7 OXSM RBAK-RBAKDN RIMS1 ST3GAL1 SUGT1 VMO1

Column: 12885_2021_8811_MOESM2_ESM.xlsx-recurrent-aberrations-ascat-fre-Unnamed_351
Caption: DNA copy number profiles with numerous recurrent alterations observed in almost all chromosomes (Fig. **2**)  Additional file 2. Recurrent aberrant regions and associated genes
Genes (10): HAX1 HMCN2 LHFPL2 NDUFC1 NFIC OXSR1 RFC2 RIPPLY2 STAU2 VPS53

Column: 12885_2021_8811_MOESM2_ESM.xlsx-recurrent-aberrations-ascat-fre-Unnamed_352
Caption: DNA copy number profiles with numerous recurrent alterations observed in almost all chromosomes (Fig. **2**)  Additional file 2. Recurrent aberrant regions and associated genes
Genes (10): CFAP52 HCN3 LIX1 NEIL3 NFIX OXTR RHBDD2 RMND1 STK3 TBC1D4

Column: 12885_2021_8811_MOESM2_ESM.xlsx-recurrent-aberrations-ascat-fre-Unnamed_353
Caption: DNA copy number profiles with numerous recurrent alterations observed in almost all chromosomes (Fig. **2**)  Additional file 2. Recurrent aberrant regions and associated genes
Genes (11): HDGF HNRNPK LMAN2 NEK1 NOTCH3 P4HTM RNASET2 RNF216 STMN2 TDRD3 WDR81

Column: 12885_2021_8811_MOESM2_ESM.xlsx-recurrent-aberrations-ascat-fre-Unnamed_354
Caption: DNA copy number profiles with numerous recurrent alterations observed in almost all chromosomes (Fig. **2**)  Additional file 2. Recurrent aberrant regions and associated genes
Genes (10): HEATR1 HRCT1 LMNB1 NEUROG2 NR2C2AP PARP3 RNF146 SULF1 TFDP1 WRAP53

Column: 12885_2021_8811_MOESM2_ESM.xlsx-recurrent-aberrations-ascat-fre-Unnamed_355
Caption: DNA copy number profiles with numerous recurrent alterations observed in almost all chromosomes (Fig. **2**)  Additional file 2. Recurrent aberrant regions and associated genes
Genes (11): HJV HSD17B3 LNPEP NFKB1 NR2F6 PBRM1 RNF217 RP9 SYBU TGDS WSCD1

Column: 12885_2021_8811_MOESM2_ESM.xlsx-recurrent-aberrations-ascat-fre-Unnamed_356
Caption: DNA copy number profiles with numerous recurrent alterations observed in almost all chromosomes (Fig. **2**)  Additional file 2. Recurrent aberrant regions and associated genes
Genes (9): HHAT HSDL2 NRTN PCBP4 RNGTT SLC9B1 TAF2 THSD1 XAF1

Column: 12885_2021_8811_MOESM2_ESM.xlsx-recurrent-aberrations-ascat-fre-Unnamed_357
Caption: DNA copy number profiles with numerous recurrent alterations observed in almost all chromosomes (Fig. **2**)  Additional file 2. Recurrent aberrant regions and associated genes
Genes (10): HHIPL2 HSPA5 NWD1 PDCD6IP ROS1 RPA3 SLC9B2 TATDN1 TM9SF2 YBX2

Column: 12885_2021_8811_MOESM2_ESM.xlsx-recurrent-aberrations-ascat-fre-Unnamed_358
Caption: DNA copy number profiles with numerous recurrent alterations observed in almost all chromosomes (Fig. **2**)  Additional file 2. Recurrent aberrant regions and associated genes
Genes (9): ELOC H2AC19 IARS1 NKX6-1 NXNL1 PDE12 RPF2 SLC9D1 YWHAE

Column: 12885_2021_8811_MOESM2_ESM.xlsx-recurrent-aberrations-ascat-fre-Unnamed_359
Caption: DNA copy number profiles with numerous recurrent alterations observed in almost all chromosomes (Fig. **2**)  Additional file 2. Recurrent aberrant regions and associated genes
Genes (8): H2AC21 IER5L NPFFR2 OAZ1 PDHB TCF24 TMTC4 ZBTB4

Column: 12885_2021_8811_MOESM2_ESM.xlsx-recurrent-aberrations-ascat-fre-Unnamed_360
Caption: DNA copy number profiles with numerous recurrent alterations observed in almost all chromosomes (Fig. **2**)  Additional file 2. Recurrent aberrant regions and associated genes
Genes (11): ALPL H2AC20 IFNA10 LPO NPNT OCEL1 PDZRN3 RPS12 RSBN1L TERF1 ZFP3

Column: 12885_2021_8811_MOESM2_ESM.xlsx-recurrent-aberrations-ascat-fre-Unnamed_361
Caption: DNA copy number profiles with numerous recurrent alterations observed in almost all chromosomes (Fig. **2**)  Additional file 2. Recurrent aberrant regions and associated genes
Genes (11): CIMAP1D H2BC21 IFNA14 LRRC37A2 NPY1R PFKFB4 RPS6KA2 RSPH10B TG TNFRSF19 ZMYND15

Column: 12885_2021_8811_MOESM2_ESM.xlsx-recurrent-aberrations-ascat-fre-Unnamed_362
Caption: DNA copy number profiles with numerous recurrent alterations observed in almost all chromosomes (Fig. **2**)  Additional file 2. Recurrent aberrant regions and associated genes
Genes (11): H2BC18 IFNA16 LRRC37A3 NPY2R OLFM2 PHF7 RRAGD SBDS TIGD5 TNFSF11 ZNF18

Column: 12885_2021_8811_MOESM2_ESM.xlsx-recurrent-aberrations-ascat-fre-Unnamed_363
Caption: DNA copy number profiles with numerous recurrent alterations observed in almost all chromosomes (Fig. **2**)  Additional file 2. Recurrent aberrant regions and associated genes
Genes (10): DCSTAMP H3C15 IFNA2 LRRC45 NPY5R ONECUT3 PLCD1 RSPH3 TNFSF13B ZNF232

Column: 12885_2021_8811_MOESM2_ESM.xlsx-recurrent-aberrations-ascat-fre-Unnamed_364
Caption: DNA copy number profiles with numerous recurrent alterations observed in almost all chromosomes (Fig. **2**)  Additional file 2. Recurrent aberrant regions and associated genes
Genes (11): H4C15 IFNA21 LRRC46 NR3C2 OR10H1 PIP4P2 PLCL2 RSPH4A SCIN TPP2 ZNF286A

Column: 12885_2021_8811_MOESM2_ESM.xlsx-recurrent-aberrations-ascat-fre-Unnamed_365
Caption: DNA copy number profiles with numerous recurrent alterations observed in almost all chromosomes (Fig. **2**)  Additional file 2. Recurrent aberrant regions and associated genes
Genes (9): H2AC25 LRRC59 NUDT6 OR10H2 PLXNB1 RSPO3 SCRN1 TMEM64 TPT1

Column: 12885_2021_8811_MOESM2_ESM.xlsx-recurrent-aberrations-ascat-fre-Unnamed_366
Caption: DNA copy number profiles with numerous recurrent alterations observed in almost all chromosomes (Fig. **2**)  Additional file 2. Recurrent aberrant regions and associated genes
Genes (11): H2BC26 IFNA4 LSM12 NUDT9 OR10H4 POC1A RTN4IP1 SDK1 TMEM65 TPTE2 ZNF287

Column: 12885_2021_8811_MOESM2_ESM.xlsx-recurrent-aberrations-ascat-fre-Unnamed_367
Caption: DNA copy number profiles with numerous recurrent alterations observed in almost all chromosomes (Fig. **2**)  Additional file 2. Recurrent aberrant regions and associated genes
Genes (9): H3-4 IFNA6 LUC7L3 NUP54 OR10H5 POU1F1 RWDD1 SEC61G TMEM67

Column: 12885_2021_8811_MOESM2_ESM.xlsx-recurrent-aberrations-ascat-fre-Unnamed_368
Caption: DNA copy number profiles with numerous recurrent alterations observed in almost all chromosomes (Fig. **2**)  Additional file 2. Recurrent aberrant regions and associated genes
Genes (9): HLX IFNA7 MAFG ODAM OR1I1 PP2D1 RWDD2A TMEM71 ZNF594

Column: 12885_2021_8811_MOESM2_ESM.xlsx-recurrent-aberrations-ascat-fre-Unnamed_369
Caption: DNA copy number profiles with numerous recurrent alterations observed in almost all chromosomes (Fig. **2**)  Additional file 2. Recurrent aberrant regions and associated genes
Genes (9): HMCN1 IFNA8 MAP2K6 OR1M1 PPARG SAMD3 TMEM74 TRIM13 ZNF624

Column: 12885_2021_8811_MOESM2_ESM.xlsx-recurrent-aberrations-ascat-fre-Unnamed_370
Caption: DNA copy number profiles with numerous recurrent alterations observed in almost all chromosomes (Fig. **2**)  Additional file 2. Recurrent aberrant regions and associated genes
Genes (9): HNRNPU IFNB1 MAP3K14 OR2Z1 PPM1M SAMD5 TNFRSF11B TRPC4 ZSWIM7

Column: 12885_2021_8811_MOESM2_ESM.xlsx-recurrent-aberrations-ascat-fre-Unnamed_371
Caption: DNA copy number profiles with numerous recurrent alterations observed in almost all chromosomes (Fig. **2**)  Additional file 2. Recurrent aberrant regions and associated genes
Genes (10): HORMAD1 IFNE MAP3K3 OR7A10 OSTC PPP4R2 SASH1 TONSL TSC22D1 ZZEF1

Column: 12885_2021_8811_MOESM2_ESM.xlsx-recurrent-aberrations-ascat-fre-Unnamed_372
Caption: DNA copy number profiles with numerous recurrent alterations observed in almost all chromosomes (Fig. **2**)  Additional file 2. Recurrent aberrant regions and associated genes
Genes (10): HRNR IFNK MAPT OR7A17 OTUD4 PRICKLE2 SCAF8 SFRP4 TOP1MT TUBA3C

Column: 12885_2021_8811_MOESM2_ESM.xlsx-recurrent-aberrations-ascat-fre-Unnamed_373
Caption: DNA copy number profiles with numerous recurrent alterations observed in almost all chromosomes (Fig. **2**)  Additional file 2. Recurrent aberrant regions and associated genes
Genes (10): HSD11B1 IFNW1 MARCHF10 OR7A5 PABPC4L PRKAR2A SCML4 SKAP2 TP53INP1 TUBGCP3

Column: 12885_2021_8811_MOESM2_ESM.xlsx-recurrent-aberrations-ascat-fre-Unnamed_374
Caption: DNA copy number profiles with numerous recurrent alterations observed in almost all chromosomes (Fig. **2**)  Additional file 2. Recurrent aberrant regions and associated genes
Genes (10): HSD17B7 IFT74 MBTD1 OR7C1 PALLD PRKCD SEC63 SLC29A4 TPD52 UBAC2

Column: 12885_2021_8811_MOESM2_ESM.xlsx-recurrent-aberrations-ascat-fre-Unnamed_375
Caption: DNA copy number profiles with numerous recurrent alterations observed in almost all chromosomes (Fig. **2**)  Additional file 2. Recurrent aberrant regions and associated genes
Genes (9): HSPA6 IGFBPL1 MED13 OR7C2 PAPSS1 PROK2 SENP6 TRAM1 UBL3

Column: 12885_2021_8811_MOESM2_ESM.xlsx-recurrent-aberrations-ascat-fre-Unnamed_376
Caption: DNA copy number profiles with numerous recurrent alterations observed in almost all chromosomes (Fig. **2**)  Additional file 2. Recurrent aberrant regions and associated genes
Genes (10): ELP1 IARS2 MEOX1 OR7D2 PAQR3 PROS1 SERAC1 SNX10 TRAPPC9 UCHL3

Column: 12885_2021_8811_MOESM2_ESM.xlsx-recurrent-aberrations-ascat-fre-Unnamed_377
Caption: DNA copy number profiles with numerous recurrent alterations observed in almost all chromosomes (Fig. **2**)  Additional file 2. Recurrent aberrant regions and associated genes
Genes (10): IBA57 IL11RA METTL23 OR7D4 PARM1 PRRT3 SERINC1 SNX13 TRHR UFM1

Column: 12885_2021_8811_MOESM2_ESM.xlsx-recurrent-aberrations-ascat-fre-Unnamed_378
Caption: DNA copy number profiles with numerous recurrent alterations observed in almost all chromosomes (Fig. **2**)  Additional file 2. Recurrent aberrant regions and associated genes
Genes (9): IER5 IL33 METTL2A OR7E24 PCDH10 SESN1 SNX8 TRIB1 UGGT2

Column: 12885_2021_8811_MOESM2_ESM.xlsx-recurrent-aberrations-ascat-fre-Unnamed_379
Caption: DNA copy number profiles with numerous recurrent alterations observed in almost all chromosomes (Fig. **2**)  Additional file 2. Recurrent aberrant regions and associated genes
Genes (9): IFI16 INPP5E MFSD11 OR7G1 PCDH18 SF3B5 SOSTDC1 TRIM55 UPF3A

Column: 12885_2021_8811_MOESM2_ESM.xlsx-recurrent-aberrations-ascat-fre-Unnamed_380
Caption: DNA copy number profiles with numerous recurrent alterations observed in almost all chromosomes (Fig. **2**)  Additional file 2. Recurrent aberrant regions and associated genes
Genes (9): IGFN1 INSL4 MGAT5B OR7G2 PDE5A SFT2D1 SP4 TYW2 USP12

Column: 12885_2021_8811_MOESM2_ESM.xlsx-recurrent-aberrations-ascat-fre-Unnamed_381
Caption: DNA copy number profiles with numerous recurrent alterations observed in almost all chromosomes (Fig. **2**)  Additional file 2. Recurrent aberrant regions and associated genes
Genes (9): IGSF8 INSL6 OR7G3 PDGFC PRSS50 SGK1 SP8 TRPA1 USPL1

Column: 12885_2021_8811_MOESM2_ESM.xlsx-recurrent-aberrations-ascat-fre-Unnamed_382
Caption: DNA copy number profiles with numerous recurrent alterations observed in almost all chromosomes (Fig. **2**)  Additional file 2. Recurrent aberrant regions and associated genes
Genes (9): IGSF9 INVS PALM PDHA2 PSMD6 SH3BGRL2 SPDYE1 TRPS1 UTP14C

Column: 12885_2021_8811_MOESM2_ESM.xlsx-recurrent-aberrations-ascat-fre-Unnamed_383
Caption: DNA copy number profiles with numerous recurrent alterations observed in almost all chromosomes (Fig. **2**)  Additional file 2. Recurrent aberrant regions and associated genes
Genes (10): IKBKE IPPK MIF4GD PALM3 PDLIM3 PTH1R SHPRH SPDYE5 TSNARE1 VPS36

Column: 12885_2021_8811_MOESM2_ESM.xlsx-recurrent-aberrations-ascat-fre-Unnamed_384
Caption: DNA copy number profiles with numerous recurrent alterations observed in almost all chromosomes (Fig. **2**)  Additional file 2. Recurrent aberrant regions and associated genes
Genes (10): IL10 ISCA1 MILR1 PBX4 PDLIM5 PTPN23 SIM1 SPDYE8 TSPYL5 WASF3

Column: 12885_2021_8811_MOESM2_ESM.xlsx-recurrent-aberrations-ascat-fre-Unnamed_385
Caption: DNA copy number profiles with numerous recurrent alterations observed in almost all chromosomes (Fig. **2**)  Additional file 2. Recurrent aberrant regions and associated genes
Genes (10): GATB GFUS IL19 JAK2 MKS1 PCP2 PTPRG SLC16A10 SSC4D WBP4

Column: 12885_2021_8811_MOESM2_ESM.xlsx-recurrent-aberrations-ascat-fre-Unnamed_386
Caption: DNA copy number profiles with numerous recurrent alterations observed in almost all chromosomes (Fig. **2**)  Additional file 2. Recurrent aberrant regions and associated genes
Genes (10): EMC2 IL20 KANK1 MLX PCSK4 PF4 PXK SLC17A5 SRRM3 WDFY2

Column: 12885_2021_8811_MOESM2_ESM.xlsx-recurrent-aberrations-ascat-fre-Unnamed_387
Caption: DNA copy number profiles with numerous recurrent alterations observed in almost all chromosomes (Fig. **2**)  Additional file 2. Recurrent aberrant regions and associated genes
Genes (8): IL24 KCNT1 LOXL1 MMD PDE4A PF4V1 SLC22A1 UBE2W

Column: 12885_2021_8811_MOESM2_ESM.xlsx-recurrent-aberrations-ascat-fre-Unnamed_388
Caption: DNA copy number profiles with numerous recurrent alterations observed in almost all chromosomes (Fig. **2**)  Additional file 2. Recurrent aberrant regions and associated genes
Genes (9): IL6R KCNV2 LPCAT4 MPO PDE4C PGRMC2 QRICH1 SLC22A16 UBR5

Column: 12885_2021_8811_MOESM2_ESM.xlsx-recurrent-aberrations-ascat-fre-Unnamed_389
Caption: DNA copy number profiles with numerous recurrent alterations observed in almost all chromosomes (Fig. **2**)  Additional file 2. Recurrent aberrant regions and associated genes
Genes (9): ILDR2 JADE1 KDM4C LRRC28 MPP2 PEX11G RAB5A SLC22A2 UQCRB

Column: 12885_2021_8811_MOESM2_ESM.xlsx-recurrent-aberrations-ascat-fre-Unnamed_390
Caption: DNA copy number profiles with numerous recurrent alterations observed in almost all chromosomes (Fig. **2**)  Additional file 2. Recurrent aberrant regions and associated genes
Genes (9): ILF2 LRRC49 MPP3 PGLS PIGY RAD18 SLC22A3 STARD3NL UTP23

Column: 12885_2021_8811_MOESM2_ESM.xlsx-recurrent-aberrations-ascat-fre-Unnamed_391
Caption: DNA copy number profiles with numerous recurrent alterations observed in almost all chromosomes (Fig. **2**)  Additional file 2. Recurrent aberrant regions and associated genes
Genes (9): INSRR LRRC57 MRC2 PGLYRP2 PITX2 RAD54L2 SLC2A12 STK17A VCPIP1

Column: 12885_2021_8811_MOESM2_ESM.xlsx-recurrent-aberrations-ascat-fre-Unnamed_392
Caption: DNA copy number profiles with numerous recurrent alterations observed in almost all chromosomes (Fig. **2**)  Additional file 2. Recurrent aberrant regions and associated genes
Genes (10): INTS3 LRRK1 MRPL10 PGPEP1 PKD2 PUM3 RAF1 SLC35A1 STK31 VPS13B

Column: 12885_2021_8811_MOESM2_ESM.xlsx-recurrent-aberrations-ascat-fre-Unnamed_393
Caption: DNA copy number profiles with numerous recurrent alterations observed in almost all chromosomes (Fig. **2**)  Additional file 2. Recurrent aberrant regions and associated genes
Genes (10): ECPAS INTS7 LTK MRPL12 PIAS4 PLA2G12A RARB SLC35D3 STX1A VPS28

Column: 12885_2021_8811_MOESM2_ESM.xlsx-recurrent-aberrations-ascat-fre-Unnamed_394
Caption: DNA copy number profiles with numerous recurrent alterations observed in almost all chromosomes (Fig. **2**)  Additional file 2. Recurrent aberrant regions and associated genes
Genes (10): IPO9 LYSMD2 MRPL27 PIK3R2 PLAC8 PPP1R26 RASSF1 SLC35F1 STYXL1 TBC1D31

Column: 12885_2021_8811_MOESM2_ESM.xlsx-recurrent-aberrations-ascat-fre-Unnamed_395
Caption: DNA copy number profiles with numerous recurrent alterations observed in almost all chromosomes (Fig. **2**)  Additional file 2. Recurrent aberrant regions and associated genes
Genes (9): IQGAP3 LYSMD4 MRPL38 NTAQ1 PIN1 PLK4 RBM15B SMAP1 SUMF2

Column: 12885_2021_8811_MOESM2_ESM.xlsx-recurrent-aberrations-ascat-fre-Unnamed_396
Caption: DNA copy number profiles with numerous recurrent alterations observed in almost all chromosomes (Fig. **2**)  Additional file 2. Recurrent aberrant regions and associated genes
Genes (10): CCN4 IRF2BP2 MAGEL2 MRPS23 MYORG PIP5K1C PLRG1 RBM5 SMOC2 SUN1

Column: 12885_2021_8811_MOESM2_ESM.xlsx-recurrent-aberrations-ascat-fre-Unnamed_397
Caption: DNA copy number profiles with numerous recurrent alterations observed in almost all chromosomes (Fig. **2**)  Additional file 2. Recurrent aberrant regions and associated genes
Genes (10): IRF6 MAN2A2 MRPS7 PKN1 POU4F2 RBM6 RIC1 SMPD2 SUN3 WWP1

Column: 12885_2021_8811_MOESM2_ESM.xlsx-recurrent-aberrations-ascat-fre-Unnamed_398
Caption: DNA copy number profiles with numerous recurrent alterations observed in almost all chromosomes (Fig. **2**)  Additional file 2. Recurrent aberrant regions and associated genes
Genes (9): ATOSB ISG20L2 MAN2C1 MSI2 RBMS3 SMPDL3A TARP TINCR XKR9

Column: 12885_2021_8811_MOESM2_ESM.xlsx-recurrent-aberrations-ascat-fre-Unnamed_399
Caption: DNA copy number profiles with numerous recurrent alterations observed in almost all chromosomes (Fig. **2**)  Additional file 2. Recurrent aberrant regions and associated genes
Genes (9): FOCAD ITGA10 MAP1A PLEKHJ1 PPA2 RFT1 SNAP91 TAX1BP1 XPO4

Column: 12885_2021_8811_MOESM2_ESM.xlsx-recurrent-aberrations-ascat-fre-Unnamed_400
Caption: DNA copy number profiles with numerous recurrent alterations observed in almost all chromosomes (Fig. **2**)  Additional file 2. Recurrent aberrant regions and associated genes
Genes (9): ITLN1 KIAA1958 MAP2K1 MTMR4 PLIN3 PPBP RFTN1 TBL2 ZAR1L

Column: 12885_2021_8811_MOESM2_ESM.xlsx-recurrent-aberrations-ascat-fre-Unnamed_401
Caption: DNA copy number profiles with numerous recurrent alterations observed in almost all chromosomes (Fig. **2**)  Additional file 2. Recurrent aberrant regions and associated genes
Genes (8): CCDC183 FASTKD4 ITLN2 LONRF3 MAP2K5 PLIN4 RHOA ZC3H13

Column: 12885_2021_8811_MOESM2_ESM.xlsx-recurrent-aberrations-ascat-fre-Unnamed_402
Caption: DNA copy number profiles with numerous recurrent alterations observed in almost all chromosomes (Fig. **2**)  Additional file 2. Recurrent aberrant regions and associated genes
Genes (11): BRD10 ITPKB LPAR4 MAPK6 MXRA7 PLIN5 PPEF2 RNF123 SNX14 TBX20 ZDHHC20

Column: 12885_2021_8811_MOESM2_ESM.xlsx-recurrent-aberrations-ascat-fre-Unnamed_403
Caption: DNA copy number profiles with numerous recurrent alterations observed in almost all chromosomes (Fig. **2**)  Additional file 2. Recurrent aberrant regions and associated genes
Genes (11): IVL KIF12 LRCH2 MAPKBP1 MYADML2 PLK5 PPID ROBO1 SNX3 THSD7A ZIC2

Column: 12885_2021_8811_MOESM2_ESM.xlsx-recurrent-aberrations-ascat-fre-Unnamed_404
Caption: DNA copy number profiles with numerous recurrent alterations observed in almost all chromosomes (Fig. **2**)  Additional file 2. Recurrent aberrant regions and associated genes
Genes (11): IVNS1ABP KIF24 LUZP4 MCTP2 MYCBPAP PLVAP PPM1K ROBO2 SNX9 TMED4 ZIC5

Column: 12885_2021_8811_MOESM2_ESM.xlsx-recurrent-aberrations-ascat-fre-Unnamed_405
Caption: DNA copy number profiles with numerous recurrent alterations observed in almost all chromosomes (Fig. **2**)  Additional file 2. Recurrent aberrant regions and associated genes
Genes (11): JMJD4 KIF27 MAGEA1 MEF2A MYL4 PNPLA6 PPP3CA RPL14 SOBP TMEM106B ZMYM2

Column: 12885_2021_8811_MOESM2_ESM.xlsx-recurrent-aberrations-ascat-fre-Unnamed_406
Caption: DNA copy number profiles with numerous recurrent alterations observed in almost all chromosomes (Fig. **2**)  Additional file 2. Recurrent aberrant regions and associated genes
Genes (11): JTB KLF4 MAGEA10 MEGF11 MYO15B PODNL1 PRDM5 RPL15 SOD2 TMEM120A ZMYM5

Column: 12885_2021_8811_MOESM2_ESM.xlsx-recurrent-aberrations-ascat-fre-Unnamed_407
Caption: DNA copy number profiles with numerous recurrent alterations observed in almost all chromosomes (Fig. **2**)  Additional file 2. Recurrent aberrant regions and associated genes
Genes (11): CHAMP1 KCNH1 KLF9 LOC100533997 MEIS2 NACA2 POLR2E PRDM8 RPL29 SPACA1 TMEM184A

Column: 12885_2021_8811_MOESM2_ESM.xlsx-recurrent-aberrations-ascat-fre-Unnamed_408
Caption: DNA copy number profiles with numerous recurrent alterations observed in almost all chromosomes (Fig. **2**)  Additional file 2. Recurrent aberrant regions and associated genes
Genes (10): KCNJ10 KLHL9 MAGEA11 NAGLU POLRMT PRKG2 RPL32 SRSF12 TLNRD1 TMEM196

Column: 12885_2021_8811_MOESM2_ESM.xlsx-recurrent-aberrations-ascat-fre-Unnamed_409
Caption: DNA copy number profiles with numerous recurrent alterations observed in almost all chromosomes (Fig. **2**)  Additional file 2. Recurrent aberrant regions and associated genes
Genes (9): KCNJ9 LAMC3 MAGEA12 MESD NAGS PPAN PRMT9 RPP14 TMEM60

Column: 12885_2021_8811_MOESM2_ESM.xlsx-recurrent-aberrations-ascat-fre-Unnamed_410
Caption: DNA copy number profiles with numerous recurrent alterations observed in almost all chromosomes (Fig. **2**)  Additional file 2. Recurrent aberrant regions and associated genes
Genes (10): KCNK1 LCN1 MAGEA2B MESP1 NARF OPRPN PPAN-P2RY11 RPSA STX11 TNRC18

Column: 12885_2021_8811_MOESM2_ESM.xlsx-recurrent-aberrations-ascat-fre-Unnamed_411
Caption: DNA copy number profiles with numerous recurrent alterations observed in almost all chromosomes (Fig. **2**)  Additional file 2. Recurrent aberrant regions and associated genes
Genes (11): KCNK2 LCN10 MAGEA4 MESP2 NAT9 PLPP2 PRSS12 RPUSD3 STX7 TNS3 YWHAZ

Column: 12885_2021_8811_MOESM2_ESM.xlsx-recurrent-aberrations-ascat-fre-Unnamed_412
Caption: DNA copy number profiles with numerous recurrent alterations observed in almost all chromosomes (Fig. **2**)  Additional file 2. Recurrent aberrant regions and associated genes
Genes (11): KCNN3 LCN12 MAGEA6 MEX3B NBR1 PRAM1 PRSS48 RRP9 STXBP5 TOMM7 ZBTB10

Column: 12885_2021_8811_MOESM2_ESM.xlsx-recurrent-aberrations-ascat-fre-Unnamed_413
Caption: DNA copy number profiles with numerous recurrent alterations observed in almost all chromosomes (Fig. **2**)  Additional file 2. Recurrent aberrant regions and associated genes
Genes (10): KCNT2 LCN15 MAGEA8 MFAP1 PRDX2 PTPN13 RTP3 SYNCRIP TPST1 ZC3H3

Column: 12885_2021_8811_MOESM2_ESM.xlsx-recurrent-aberrations-ascat-fre-Unnamed_414
Caption: DNA copy number profiles with numerous recurrent alterations observed in almost all chromosomes (Fig. **2**)  Additional file 2. Recurrent aberrant regions and associated genes
Genes (11): KCTD3 LCN2 LOX MAGEA9 MFGE8 PRKACA QRFPR RYBP SYNE1 TRA2A ZFAND1
